Paper: PMC5134130
Source: Rummagene, which extracts columns of genes from supplementary tables. Genes are given as human symbols even where the study used another organism, and not in the table's order.

Column: CCR3-4-1125-s002.docx-2-Gene_Symbol
Caption: Table S1. Details of primers utilized in qRT‐PCT analysis. Table S2. Results and details of microsatellite genotyping analysis. Table S3. Genes reported in the SAFARI gene database to be implicated in ASD on chromosome 8. Table S4. Summary of literature‐described cases presenting with autism among other clinical presentations due to SMC derived from chromosome 8. Table S5. Summary of literature‐described cases presenting simultaneously with complex chromosome 8 UPD and sSMC. Details of the age, gender and clinical presentation noted in each case is included. G‐banding results for each case are also shown  Click here for additional data file
Genes (20): CHD7, CLN8, CSMD1, CYP11B1, DLGAP2, EFR3A, FAM135B, KCNQ3, KIF13B, LPL, MCPH1, MSR1, NEFL, NRG1, PINX1, PSD3, RB1CC1, TBC1D31, TTI2, ZNF517
